Paper: PMC12804299 (part 2 of 2)
Gene lists read by software from the paper's tables and supplementary files (Rummagene). Names were converted to human gene symbols, whatever the organism studied; row order is not kept.

Column: 395_2025_1153_MOESM1_ESM.xlsx-Table_S5-Gene
Genes (2289): A1BG, A2M, AAK1, AAMDC, AARS1, AARS2, AARSD1, AASS, ABCB8, ABCE1, ABCF1, ABCF3, ABHD10, ABHD11, ABHD14B, ABHD16A, ABI3BP, ABLIM1, ABLIM2, ABRAXAS2, ACAA1, ACAA2, ACACB, ACAD10, ACAD8, ACAD9, ACADL, ACADM, ACADS, ACADSB, ACADVL, ACAT1, ACBD3, ACE, ACLY, ACO1, ACO2, ACOT11, ACOT13, ACOT9, ACOX2, ACP1, ACSF2, ACSF3, ACSL1, ACSL6, ACSS1, ACSS2, ACSS3, ACTA1, ACTL6A, ACTN1, ACTN2, ACTN4, ACTR1A, ACTR2, ACTR3, ACY1, ACYP1, ACYP2, ADAMTSL5, ADD1, ADD3, ADH5, ADHFE1, ADI1, ADIPOQ, ADPRHL1, ADPRS, ADSL, ADSS1, AFDN, AFG3L2, AFM, AGFG1, AGK, AGO2, AGPAT5, AGRN, AGT, AHCY, AHNAK, AHSA1, AHSG, AIFM1, AIMP1, AIMP2, AIP, AK1, AK2, AK3, AKAP1, AKAP12, AKR1A1, AKR1B1, AKR7A2, AKT2, ALAD, ALB, ALCAM, ALDH18A1, ALDH1A1, ALDH1A2, ALDH3A2, ALDH4A1, ALDH5A1, ALDH6A1, ALDH7A1, ALDH9A1, ALDOA, ALDOC, ALKBH3, ALPK3, AMACR, AMBP, AMT, ANK1, ANK2, ANK3, ANKRD1, ANKS1A, ANP32A, ANP32B, ANP32E, ANXA1, ANXA11, ANXA2, ANXA4, ANXA5, ANXA6, ANXA7, AP1B1, AP1G1, AP2A1, AP2A2, AP2B1, AP2M1, APEH, APEX1, API5, APIP, APMAP, APOA1, APOA2, APOA4, APOB, APOBEC2, APOC3, APOE, APOF, APOH, APOO, APOOL, APP, APPL1, APPL2, APRT, ARCN1, ARF4, ARF5, ARHGAP1, ARHGDIA, ARHGDIB, ARL2, ARL3, ARL6IP5, ARMC1, ARMCX3, ARPC1A, ARPC2, ARPC3, ARPC4, ARPC5L, ART3, ARVCF, ASAH1, ASL, ASPH, ASPN, ASPSCR1, ASRGL1, ATAD1, ATG3, ATIC, ATOX1, ATP1A1, ATP1B1, ATP2A2, ATP2B4, ATP5F1A, ATP5F1B, ATP5F1C, ATP5F1D, ATP5IF1, ATP5ME, ATP5MF, ATP5MG, ATP5MJ, ATP5MK, ATP5PB, ATP5PD, ATP5PF, ATP5PO, ATP6V0D1, ATP6V1A, ATP6V1B2, ATP6V1E1, ATPAF1, ATPAF2, ATXN2, AUH, BABAM2, BAG2, BAG3, BAG5, BAG6, BAK1, BANF1, BASP1, BCAM, BCAP31, BCAT2, BCKDHA, BCKDHB, BCKDK, BCL2L13, BCLAF1, BCS1L, BDH1, BDH2, BGN, BLMH, BLVRA, BLVRB, BOLA1, BOLA3, BPGM, BPHL, BSG, BST1, BTF3, BTF3L4, BUB3, BZW1, BZW2, C1QBP, C2, C3, C4A, C4BPA, C6, C7, C8B, C9, CA1, CA14, CA2, CA4, CAB39, CACNA2D1, CACYBP, CALD1, CALR, CALU, CAMK2B, CAMK2D, CAMK2G, CAND1, CAND2, CANX, CAP1, CAP2, CAPG, CAPN1, CAPN2, CAPNS1, CAPRIN1, CAPZA1, CAPZA2, CAPZB, CARS2, CASP3, CASP7, CASQ2, CAST, CAT, CAV1, CAV2, CAV3, CAVIN1, CAVIN2, CAVIN3, CBFB, CBR4, CCAR2, CCDC141, CCDC22, CCS, CCT2, CCT3, CCT4, CCT5, CCT6A, CCT7, CCT8, CD14, CD36, CD59, CD5L, CD81, CD93, CDC123, CDC37, CDC42, CDH13, CDH2, CDH5, CDIPT, CDK5RAP3, CDNF, CDV3, CELF1, CELF2, CENPV, CFB, CFH, CFI, CFL1, CFL2, CHCHD2, CHCHD3, CHCHD4, CHCHD5, CHCHD6, CHCHD7, CHGB, CHID1, CHKB, CHMP2A, CHMP3, CHMP4B, CHMP5, CHP1, CIAO1, CIAO2B, CIAPIN1, CIRBP, CISD1, CISD2, CISD3, CKAP4, CKAP5, CKB, CKM, CKMT2, CLASP1, CLASP2, CLCC1, CLEC14A, CLEC3B, CLIC1, CLIC2, CLIC4, CLIC5, CLINT1, CLIP1, CLPB, CLPP, CLPTM1, CLPX, CLTA, CLTB, CLTC, CLU, CLUH, CLYBL, CMBL, CMPK1, CMPK2, CMYA5, CNDP2, CNN1, CNN2, CNN3, CNP, CNPY2, COASY, COBL, COL14A1, COL15A1, COL18A1, COL1A1, COL1A2, COL3A1, COL4A1, COL4A2, COL5A1, COL6A2, COL6A3, COL6A6, COMMD9, COMT, COMTD1, COPA, COPB1, COPB2, COPE, COPG1, COPG2, COPS2, COPS3, COPS4, COPS5, COPS6, COPS7A, COPS8, COPZ1, COQ10A, COQ10B, COQ3, COQ4, COQ5, COQ6, COQ7, COQ8A, COQ9, CORO1A, CORO1B, CORO1C, CORO6, COTL1, COX15, COX4I1, COX5A, COX5B, COX6B1, COX6C, COX7A1, COX7A2L, COXFA4, CP, CPB2, CPNE1, CPNE3, CPOX, CPT1B, CPT2, CRAT, CRBN, CRELD1, CRIP2, CRK, CRKL, CRYAB, CRYBG3, CRYL1, CRYZ, CS, CSDE1, CSE1L, CSNK2A1, CSNK2B, CSRP1, CSRP3, CST3, CSTB, CTNNA1, CTNNA3, CTNNAL1, CTNNB1, CTNND1, CTPS2, CTSA, CTSB, CTSC, CTSD, CTSZ, CTTN, CUL1, CUL2, CUL3, CUL4A, CUL5, CUTA, CXADR, CYB5A, CYB5B, CYB5R1, CYC1, CYCS, CYGB, CYP27A1, CYRIB, CZIB, D2HGDH, DAD1, DAG1, DAP3, DARS1, DARS2, DAZAP1, DBI, DBN1, DBNL, DBT, DCAF6, DCAF8, DCAKD, DCN, DCPH1, DCPS, DCTN1, DCTN2, DCTN3, DCTN4, DCUN1D1, DCXR, DDAH1, DDAH2, DDB1, DDO, DDOST, DDRGK1, DDT, DDX1, DDX17, DDX39B, DDX3X, DDX6, DECR1, DEK, DENND10, DENR, DES, DHDH, DHODH, DHRS11, DHRS4, DHRS7, DHRS7B, DHRS7C, DHX15, DHX9, DIABLO, DIP2C, DLAT, DLD, DLG1, DLST, DMAC2L, DMD, DMPK, DMTN, DNAJA1, DNAJA2, DNAJA3, DNAJA4, DNAJB2, DNAJB4, DNAJB6, DNAJC11, DNM1L, DNM2, DNPEP, DNPH1, DPP3, DPP7, DPT, DPY30, DPYSL2, DPYSL3, DPYSL4, DRAP1, DRG1, DSC2, DSG2, DSP, DSTN, DTNA, DTYMK, DUSP23, DUSP28, DUSP3, DYNC1H1, DYNC1I2, DYNC1LI1, DYNC1LI2, DYNLL2, DYSF, ECH1, ECHDC1, ECHDC2, ECHDC3, ECHS1, ECI1, ECI2, ECPAS, ECSIT, EDC4, EDF1, EEA1, EEF1A1, EEF1A2, EEF1AKMT1, EEF1B2, EEF1D, EEF1G, EEF2, EFEMP1, EFHD1, EFHD2, EFTUD2, EHD1, EHD2, EHD4, EHHADH, EIF2A, EIF2B2, EIF2B3, EIF2S1, EIF2S2, EIF3A, EIF3D, EIF3E, EIF3F, EIF3G, EIF3H, EIF3I, EIF3J, EIF3K, EIF3L, EIF3M, EIF4A1, EIF4A2, EIF4A3, EIF4E, EIF4G1, EIF4G2, EIF4H, EIF5, EIF5A, EIF5B, EIF6, ELAVL1, ELOB, ELOC, EMC2, EMC7, EMD, EMILIN1, EMILIN2, EMILIN3, EML1, EML2, ENDOG, ENO1, ENO2, ENO3, ENSA, EPB41, EPB41L1, EPB41L2, EPB41L3, EPHX1, EPHX2, EPN1, EPN2, EPRS1, EPS15L1, ERAP1, ERC1, ERI3, ERLIN2, ERMP1, ERO1A, ERP29, ERP44, ESAM, ESD, ESYT1, ESYT2, ETF1, ETFA, ETFB, ETFDH, ETFRF1, ETHE1, EWSR1, EXTL1, EZR, F10, F12, F13A1, F2, F9, FAAH, FABP3, FABP4, FABP5, FADD, FAF1, FAH, FAM120A, FAM162A, FAM185A, FARS2, FARSA, FARSB, FASTKD4, FBLN1, FBLN5, FBN1, FBN2, FBP1, FBXO40, FDPS, FDX1, FDXR, FECH, FERMT2, FETUB, FGA, FGB, FGF1, FGG, FH, FHL1, FHL2, FHOD3, FIS1, FITM2, FKBP1A, FKBP2, FKBP3, FKBP4, FKBP5, FKBP8, FKBP9, FLAD1, FLII, FLNA, FLNB, FLNC, FLOT1, FLOT2, FN1, FN3K, FOXRED1, FPGT, FSCN1, FTH1, FUBP1, FUCA1, FUNDC1, FUNDC2, FUS, FXN, FXR1, FXR2, G3BP1, G3BP2, G6PD, GAA, GALK1, GALM, GANAB, GAPDH, GAPDHS, GARS1, GART, GAS6, GATD3, GBE1, GBP1, GC, GCDH, GCLM, GCN1, GDI1, GDI2, GET3, GFER, GFM1, GFM2, GFPT1, GFUS, GHITM, GIMAP4, GJA1, GK, GLB1, GLG1, GLIPR2, GLO1, GLOD4, GLRX, GLRX3, GLRX5, GLS, GLUD1, GMPPA, GMPPB, GMPR, GMPS, GNA11, GNAI1, GNAI2, GNAO1, GNAS, GNB1, GNB2, GNB4, GNG12, GNG7, GNPDA1, GNPDA2, GORASP2, GOT1, GOT2, GPD1, GPD1L, GPD2, GPHN, GPI, GPS1, GPT, GPX1, GPX3, GPX4, GRB2, GRHPR, GRPEL1, GRSF1, GSDME, GSK3A, GSK3B, GSPT1, GSR, GSS, GSTK1, GSTO1, GSTZ1, GTF2I, GTPBP3, GYG1, GYS1, H1-5, HACL2, HADH, HADHA, HADHB, HAGH, HAPLN3, HARS1, HARS2, HBB, HCCS, HDGF, HDGFL3, HDHD2, HDHD5, HDLBP, HEBP1, HERC4, HEXA, HGFAC, HGS, HHATL, HIBADH, HIBCH, HIF1AN, HINT1, HINT2, HIP1, HK1, HMBS, HMGB1, HMGB2, HMGCL, HMGN3, HNMT, HNRNPA0, HNRNPA1, HNRNPA2B1, HNRNPA3, HNRNPAB, HNRNPC, HNRNPD, HNRNPDL, HNRNPF, HNRNPH1, HNRNPH3, HNRNPK, HNRNPL, HNRNPM, HNRNPR, HNRNPUL1, HNRNPUL2, HOGA1, HOMER1, HOOK3, HP, HP1BP3, HPRT1, HPX, HRC, HRG, HS1BP3, HSCB, HSD17B10, HSD17B12, HSD17B14, HSD17B4, HSD17B8, HSDL2, HSP90AA1, HSP90AB1, HSP90B1, HSPA12A, HSPA12B, HSPA2, HSPA4, HSPA5, HSPA6, HSPA8, HSPA9, HSPB1, HSPB2, HSPB3, HSPB6, HSPB7, HSPB8, HSPBP1, HSPD1, HSPE1, HSPG2, HTRA2, HUWE1, HYI, HYOU1, IAH1, IARS1, IARS2, IBA57, IDE, IDH1, IDH2, IDH3A, IDH3B, IDH3G, IGBP1, ILF2, ILF3, ILK, IMMT, IMPA1, IMPDH2, INPP4B, IPO5, IPO7, IQGAP1, IRGQ, ISCA1, ISCA2, ISOC1, ISOC2, IST1, ITGA1, ITGA5, ITGA6, ITGA7, ITGAV, ITGB1, ITGB1BP2, ITIH1, ITIH2, ITIH3, ITIH4, ITIH5, ITPA, ITSN1, IVD, IVNS1ABP, JCHAIN, JPH1, JPH2, JPT2, JUP, KANK2, KARS1, KCTD12, KGD4, KHDRBS1, KHSRP, KIF5B, KLC1, KLHL31, KLHL41, KLKB1, KNG1, KPNA1, KPNA3, KPNA4, KPNA6, KPNB1, KRT18, KTN1, KYAT1, KYAT3, L2HGDH, L3HYPDH, LACTB, LAD1, LAMA2, LAMA4, LAMA5, LAMB1, LAMB2, LAMC1, LAMP2, LAMTOR2, LAMTOR3, LAMTOR5, LANCL1, LANCL2, LAP3, LARS1, LARS2, LASP1, LCLAT1, LCMT1, LCP1, LDB3, LDHA, LDHB, LDHD, LEMD2, LETM1, LETMD1, LGALS1, LGALSL, LGMN, LIAS, LIMD1, LIMS1, LIMS2, LIN7C, LIPE, LMAN1, LMAN2, LMCD1, LMNA, LMNB1, LMNB2, LMO7, LMOD2, LNPEP, LNPK, LONP1, LPCAT3, LPGAT1, LPP, LRG1, LRP1, LRPAP1, LRPPRC, LRRC20, LRRC39, LRRC47, LRRFIP1, LRRFIP2, LSM2, LSM6, LSM7, LSS, LTA4H, LTBP4, LTF, LUM, LXN, LYPLA1, LYPLA2, LYRM1, LYRM4, LYRM7, LZIC, MACF1, MACROD1, MACROH2A1, MACROH2A2, MAIP1, MANF, MAOA, MAOB, MAP1B, MAP1S, MAP2K1, MAP2K2, MAP2K3, MAP3K20, MAP4, MAP7D1, MAPK1, MAPK12, MAPK14, MAPK3, MAPKAPK3, MAPRE1, MAPRE2, MAPRE3, MARCKS, MARS1, MARS2, MAT2A, MAT2B, MATR3, MAVS, MCAM, MCCC1, MCCC2, MCEE, MDH1, MDH2, MDP1, ME2, ME3, MECP2, MECR, MEMO1, MESD, METAP1D, MFAP5, MFGE8, MFN1, MFN2, MGAM, MGLL, MGST1, MGST3, MIA3, MICOS13, MIF, MIGA2, MIPEP, MIX23, MLEC, MLF1, MLF2, MLIP, MLST8, MLYCD, MMAB, MME, MMRN2, MMS19, MMUT, MOB4, MOGS, MPC1, MPC2, MPI, MPP1, MPP7, MRI1, MRPL11, MRPL12, MRPL13, MRPL15, MRPL17, MRPL24, MRPL28, MRPL37, MRPL38, MRPL4, MRPL40, MRPL41, MRPL43, MRPL45, MRPL46, MRPL49, MRPL55, MRPL9, MRPS15, MRPS2, MRPS22, MRPS23, MRPS26, MRPS27, MRPS31, MRPS34, MRPS35, MRPS6, MRPS7, MRPS9, MRRF, MSN, MSRB2, MSRB3, MT-ATP8, MT-CO2, MT-ND1, MT-ND2, MT-ND4, MT-ND5, MTARC1, MTCH2, MTDH, MTFP1, MTFR1L, MTIF2, MTOR, MTPN, MTX1, MTX2, MTX3, MUL1, MVD, MVP, MYBBP1A, MYBPC3, MYDGF, MYH10, MYH11, MYH13, MYH14, MYH4, MYH7, MYH9, MYL1, MYL2, MYL3, MYL4, MYL6, MYL7, MYLK, MYLK3, MYO1C, MYOM1, MYOM2, MYOM3, MYOT, MYOZ2, MYPN, MYZAP, NAA15, NACA, NADK2, NAE1, NAGK, NAMPT, NANS, NAP1L1, NAP1L4, NAPA, NAPG, NAPRT, NARS1, NASP, NAXD, NAXE, NCAM1, NCEH1, NDRG1, NDRG2, NDRG3, NDRG4, NDUFA10, NDUFA11, NDUFA12, NDUFA13, NDUFA2, NDUFA3, NDUFA5, NDUFA6, NDUFA7, NDUFA8, NDUFA9, NDUFAB1, NDUFAF1, NDUFAF3, NDUFAF5, NDUFAF6, NDUFAF7, NDUFAF8, NDUFB10, NDUFB11, NDUFB2, NDUFB3, NDUFB4, NDUFB5, NDUFB6, NDUFB7, NDUFB8, NDUFB9, NDUFC2, NDUFS1, NDUFS2, NDUFS3, NDUFS4, NDUFS5, NDUFS6, NDUFS7, NDUFS8, NDUFV1, NDUFV2, NDUFV3, NEBL, NEDD4L, NEDD8, NEK7, NEK9, NENF, NES, NEXN, NFS1, NFU1, NHERF2, NHLRC2, NHP2, NIBAN1, NID1, NID2, NIPSNAP2, NIT1, NIT2, NLN, NLRX1, NME1, NME2, NMNAT3, NMT1, NNT, NPEPPS, NPLOC4, NPM1, NQO2, NRAP, NRP1, NSF, NSFL1C, NSUN2, NT5C1A, NT5C2, NT5C3A, NTMT1, NTPCR, NUBP1, NUBPL, NUCB1, NUCLEOLIN, NUDC, NUDCD1, NUDCD2, NUDCD3, NUDT16, NUDT19, NUDT2, NUDT21, NUDT3, NUDT8, NUDT9, NUMA1, NUP155, NUP205, NUP54, NUP93, NUTF2, OAS1, OAT, OBSCN, OBSL1, OCIAD1, OGA, OGDH, OGN, OLA1, OLFML2A, OPA1, OPLAH, OPTN, ORM1, OSBP, OSBPL1A, OSGEP, OSTF1, OTUB1, OTUD6B, OXA1L, OXCT1, OXSM, OXSR1, P4HB, PA2G4, PABPC1, PABPC4, PACSIN2, PACSIN3, PAFAH1B1, PAFAH1B2, PAFAH1B3, PAK2, PALLD, PALM, PALM2AKAP2, PALMD, PANK4, PAPLN, PARK7, PARP1, PARS2, PARVA, PARVB, PBLD, PBXIP1, PCBD1, PCBD2, PCBP1, PCBP2, PCCA, PCCB, PCDH7, PCMT1, PCNA, PCNP, PCOLCE, PCP4, PCYOX1, PCYT1A, PCYT2, PDAP1, PDCD10, PDCD5, PDCD6, PDCD6IP, PDCL3, PDE12, PDE3A, PDE4D, PDHA1, PDHB, PDHX, PDIA2, PDIA3, PDIA4, PDIA6, PDK1, PDK2, PDK3, PDK4, PDLIM1, PDLIM3, PDLIM4, PDLIM5, PDLIM7, PDP1, PDPR, PDXK, PEA15, PEBP1, PECAM1, PEPD, PERM1, PEX19, PFDN1, PFDN2, PFDN5, PFDN6, PFKFB2, PFKL, PFKM, PFKP, PFN1, PFN2, PGAM1, PGAM2, PGAM5, PGD, PGK1, PGLS, PGM1, PGM2, PGM3, PGM5, PGP, PGRMC1, PGRMC2, PHB1, PHB2, PHKA1, PHKB, PHYH, PICALM, PIK3R1, PIN1, PITHD1, PITPNA, PITPNB, PITRM1, PKLR, PKM, PKP2, PLA2G7, PLAA, PLBD1, PLCD1, PLCD3, PLEC, PLEKHA2, PLEKHA7, PLG, PLGRKT, PLIN3, PLIN4, PLN, PLP2, PLPBP, PLS3, PLXNB2, PMM2, PMPCA, PMPCB, PNPLA7, PNPO, PNPT1, PODXL, POFUT2, POLDIP2, POLR2B, POLR2C, POLR2E, PON1, PON2, POPDC1, POPDC2, POR, POSTN, PPA1, PPA2, PPIA, PPIB, PPID, PPIF, PPIH, PPIL1, PPIP5K2, PPM1A, PPM1B, PPM1E, PPM1F, PPME1, PPOX, PPP1CA, PPP1CB, PPP1CC, PPP1R12A, PPP1R12B, PPP1R12C, PPP1R13L, PPP1R14C, PPP1R2, PPP1R3A, PPP1R7, PPP2R1A, PPP2R2A, PPP2R5A, PPP2R5C, PPP2R5D, PPP2R5E, PPP3CC, PPP5C, PPP6C, PPP6R3, PPT1, PPTC7, PRAF2, PRDX1, PRDX2, PRDX3, PRDX4, PRDX5, PRDX6, PRELP, PREP, PRKAA2, PRKAB2, PRKACA, PRKACB, PRKAG1, PRKAR1A, PRKAR2A, PRKCSH, PRKDC, PRKRA, PRMT1, PRMT5, PROB1, PROC, PROS1, PRPF19, PRPF8, PRPH, PRUNE1, PRXL2A, PSAP, PSIP1, PSMA1, PSMA2, PSMA3, PSMA4, PSMA5, PSMA6, PSMA7, PSMB1, PSMB2, PSMB3, PSMB4, PSMB5, PSMB6, PSMB7, PSMC1, PSMC2, PSMC3, PSMC4, PSMC5, PSMC6, PSMD1, PSMD11, PSMD12, PSMD13, PSMD14, PSMD2, PSMD3, PSMD4, PSMD5, PSMD6, PSMD7, PSMD8, PSMD9, PSME1, PSME2, PSMF1, PSPC1, PTBP1, PTCD2, PTCD3, PTDSS1, PTGES2, PTGES3, PTGES3L, PTGIS, PTGR2, PTGR3, PTPA, PTPMT1, PTPN11, PTPRM, PTRHD1, PUDP, PUF60, PURA, PURB, PXDN, PXN, PYGB, PYGL, PYGM, PYM1, PYROXD2, PYY, PZP, QARS1, QDPR, QKI, QSOX1, RAB10, RAB12, RAB14, RAB18, RAB1B, RAB21, RAB2A, RAB3A, RAB3GAP1, RAB3GAP2, RAB5A, RAB5B, RAB5C, RAB6A, RAB7A, RABGAP1, RABGGTA, RACK1, RAD23A, RAD23B, RALA, RALY, RAN, RANBP1, RANBP3, RAP1A, RAP1B, RAP1GDS1, RARS1, RBBP4, RBBP9, RBKS, RBM14, RBM20, RBM39, RBM8A, RBMX, RBP4, RBPMS, RCC1, RCC2, RCN2, RCN3, RCSD1, RDH11, RDH13, RDH14, RDX, REEP5, RENBP, RETN, RFTN1, RHOA, RHOB, RHOC, RHOG, RHOT1, RIDA, RILP, RILPL1, RMDN1, RMND1, RNF114, RNF123, RNF7, RNH1, RNPEP, RNPS1, ROCK2, ROMO1, RPA1, RPIA, RPL10, RPL10A, RPL11, RPL12, RPL13, RPL13A, RPL14, RPL15, RPL17, RPL18, RPL21, RPL22, RPL23, RPL23A, RPL24, RPL27, RPL27A, RPL28, RPL3, RPL30, RPL31, RPL32, RPL36, RPL3L, RPL4, RPL5, RPL6, RPL7, RPL7A, RPL8, RPL9, RPLP0, RPLP2, RPN1, RPN2, RPRD1B, RPS10, RPS11, RPS12, RPS14, RPS15A, RPS16, RPS17, RPS18, RPS19, RPS2, RPS20, RPS23, RPS24, RPS25, RPS26, RPS28, RPS3, RPS3A, RPS4X, RPS5, RPS6, RPS6KA3, RPS7, RPS8, RPS9, RPSA, RRAD, RRAS, RRAS2, RRBP1, RSU1, RTCA, RTCB, RTN4, RTN4IP1, RTRAF, RUFY1, RUVBL1, RUVBL2, RXRG, RYR2, S100A1, S100A10, S100A11, S100A13, SACM1L, SAE1, SAMM50, SAR1A, SAR1B, SARM1, SARNP, SARS1, SARS2, SAT2, SBDS, SCARB2, SCCPDH, SCFD1, SCFD2, SCO1, SCP2, SCRN3, SDCBP, SDHA, SDHAF1, SDHAF2, SDHB, SDHC, SDHD, SDR39U1, SEC11A, SEC13, SEC23A, SEC23IP, SEC24C, SEC31A, SEC62, SELENBP1, SELENOO, SEMA3C, SEPHS1, SEPTIN10, SEPTIN11, SEPTIN2, SEPTIN7, SEPTIN8, SEPTIN9, SERBP1, SERHL2, SERPINA1, SERPINA5, SERPINB1, SERPINB2, SERPINB9, SERPINC1, SERPIND1, SERPINF1, SERPINF2, SERPING1, SERPINH1, SET, SF1, SF3B1, SF3B2, SF3B3, SFPQ, SFXN3, SFXN4, SGCA, SGCB, SGCD, SGCG, SGPL1, SGTA, SH3BGR, SH3BGRL, SH3GL1, SH3GLB1, SH3GLB2, SH3KBP1, SHMT1, SHMT2, SIK2, SIRT2, SIRT3, SIRT5, SKIC8, SKP1, SLC12A7, SLC16A1, SLC25A10, SLC25A11, SLC25A12, SLC25A13, SLC25A20, SLC25A22, SLC25A24, SLC25A3, SLC25A30, SLC25A4, SLC25A6, SLC27A1, SLC29A1, SLC4A1, SLC8A1, SLIRP, SLK, SLMAP, SMC1A, SMC3, SMIM20, SMPX, SMS, SMTN, SMYD1, SMYD2, SMYD5, SNAP23, SNAP29, SNAPIN, SNCG, SND1, SNF8, SNRNP200, SNRNP70, SNRPA1, SNRPD2, SNRPD3, SNRPF, SNRPG, SNRPN, SNTA1, SNTB1, SNTB2, SNU13, SNX1, SNX12, SNX18, SNX2, SNX27, SNX3, SNX5, SNX6, SNX9, SOD1, SOD2, SOD3, SORBS1, SORBS2, SORBS3, SORD, SPAG7, SPAG9, SPART, SPATA20, SPCS2, SPCS3, SPEG, SPG7, SPON1, SPR, SPRYD4, SPTA1, SPTAN1, SPTB, SPTBN1, SQOR, SRI, SRL, SRM, SRP68, SRP72, SRP9, SRPRB, SRR, SRRM2, SRRT, SRSF1, SRSF2, SRSF3, SRSF7, SSB, SSBP1, SSPN, SSR1, ST13, STARD7, STAT1, STBD1, STIP1, STOM, STOML2, STRAP, STRN, STRN3, STT3B, STUB1, STX4, STX7, STXBP3, SUCLA2, SUCLG1, SUCLG2, SUGT1, SUN1, SUN2, SUOX, SUPV3L1, SURF1, SURF4, SVIL, SWAP70, SYAP1, SYNCRIP, SYNM, SYNPO, SYNPO2, SYNPO2L, SYNRG, SYPL1, TACC2, TACO1, TAGLN, TAGLN2, TALDO1, TANC1, TAP1, TARDBP, TARS1, TARS2, TATDN1, TAX1BP3, TBC1D17, TBC1D4, TBCA, TBCB, TBCD, TBCE, TCAP, TCP1, TECR, TECRL, TESC, TF, TFAM, TFB1M, TFCP2, TFG, TFRC, TGFB1I1, TGFBI, TGM2, THBS1, THBS4, THNSL1, THNSL2, THOP1, THRAP3, THTPA, THUMPD1, THY1, THYN1, TIGAR, TIMM13, TIMM17B, TIMM21, TIMM44, TIMM50, TIMM8A, TIMM8B, TIMM9, TINAGL1, TIPRL, TJP1, TKFC, TKT, TLN1, TLN2, TM9SF3, TMCO1, TMED7, TMED9, TMEM109, TMEM11, TMEM126A, TMEM143, TMEM263, TMEM43, TMEM65, TMLHE, TMOD1, TMOD3, TMX1, TMX2, TMX3, TNNC1, TNNI3, TNNT2, TNPO1, TNS1, TNXB, TOM1, TOM1L2, TOMM20, TOMM22, TOMM40, TOMM5, TOMM70, TOP2B, TOR1AIP1, TPD52L2, TPI1, TPM1, TPM2, TPM3, TPM4, TPP1, TPP2, TPPP, TPR, TPRKB, TPT1, TRAK1, TRAP1, TRAPPC3, TRAPPC5, TRIAP1, TRIM25, TRIM28, TRIM54, TRIM55, TRIM63, TRIP10, TRMT112, TRNT1, TSFM, TSG101, TSLIG1, TSLIG3A, TSLIG3B, TSN, TSNAX, TST, TTC19, TTC38, TTLL12, TTN, TTR, TUBA4A, TUBA8, TUBB, TUBB6, TUFM, TXLNB, TXN, TXNDC12, TXNDC17, TXNDC5, TXNL1, TXNRD1, TXNRD2, U2AF2, UAP1L1, UBA1, UBA2, UBA3, UBAC1, UBAP2L, UBE2I, UBE2K, UBE2L3, UBE2M, UBE2N, UBE3A, UBE4A, UBQLN2, UBR4, UBXN4, UCHL1, UCHL3, UCHL5, UCKL1, UFC1, UFD1, UFM1, UGDH, UGGT1, UGP2, UMPS, UNC45B, UPF1, UQCR10, UQCRB, UQCRC1, UQCRC2, UQCRQ, UROD, USO1, USP10, USP14, USP15, USP24, USP28, USP47, USP5, USP7, USP9X, UTRN, VAPA, VAPB, VARS1, VASP, VAT1, VBP1, VCAN, VCL, VCP, VDAC1, VDAC2, VDAC3, VIM, VKORC1, VLDLR, VPS13C, VPS25, VPS26A, VPS28, VPS29, VPS35, VPS36, VPS4A, VTA1, VTN, VWA1, VWA8, VWF, WARS1, WBP2, WDFY1, WDR1, WDR37, WDR44, WDR77, WDR82, WFS1, WNK1, XIRP1, XPNPEP1, XPO1, XPO5, XPO7, YAP1, YARS2, YBX1, YBX3, YKT6, YME1L1, YWHAB, YWHAE, YWHAG, YWHAH, YWHAQ, YWHAZ, ZFYVE19, ZNF445, ZYX

Column: 395_2025_1153_MOESM1_ESM.xlsx-Table_S7-Primers_for_RT_PCR
Genes (11): CD36, CPT1B, GAPDH, GPX3, HPRT1, MMP2, MMP9, NOS3, SOD2, TIMP1, VEGFA

Column: 395_2025_1153_MOESM1_ESM.xlsx-Table_S9-ID
Genes (749): AARS1, ABCE1, ABHD10, ABHD12, ABI1, ACAA1, ACAD9, ACADM, ACADVL, ACAT1, ACIN1, ACLY, ACO2, ACOT7, ACOT9, ACSL1, ACTL6A, ACTN4, ACTR3, ADAM10, ADAM17, ADAMTS2, AFG3L2, AGPS, AGRN, AHSA1, AIMP2, AK1, AK4, AKR1C1, AKT1, ALDH2, ALDH4A1, ALDH6A1, ALDH7A1, ALYREF, ANLN, ANP32B, ANXA1, ANXA11, ANXA7, AP1M1, AP3M1, APEX1, API5, APMAP, APP, ARHGAP1, ARL8B, ARPC5, ASMTL, ASPH, ASS1, ATAD1, ATP1B3, ATP2A2, ATP2B4, ATP5F1A, ATP5F1B, ATP5F1D, ATP5MG, ATP5PB, ATP5PO, ATP6V1C1, ATP6V1H, B2M, B3GAT3, BCKDHA, BCLAF1, BCS1L, BMP1, BMS1, BRI3BP, BRIX1, BUB3, BUD31, BZW1, C1QBP, CACYBP, CANX, CAPG, CAPNS1, CAPRIN1, CAVIN1, CBR1, CBR3, CBX3, CBX5, CCDC80, CCN1, CD2BP2, CDC5L, CDIPT, CDK1, CEBPZ, CEMIP, CENPV, CEP55, CERS2, CHD4, CHST14, CHTOP, CIRBP, CISD1, CISD2, CKAP4, CLEC11A, CLPTM1, CLTC, CMPK1, CNBP, CNTNAP1, COL12A1, COL4A2, COL6A1, COLGALT1, COPA, COPB1, COPG1, COPS2, CORO1C, COX5B, CPNE1, CPNE3, CPOX, CPSF3, CRISPLD2, CRTAP, CS, CTNNB1, CTSB, CTSF, CTTN, CXCL12, CXCL5, CYB5B, CYB5R1, CYB5R3, CYC1, DARS2, DBT, DCN, DDB1, DDX17, DDX18, DDX21, DDX23, DDX24, DDX27, DDX47, DDX56, DEK, DEPDC1, DES, DHCR24, DHRS2, DHX15, DHX30, DHX9, DKC1, DNAJA1, DNAJB11, DNAJC13, DNTTIP2, DPYSL2, DSP, DSTN, DTD1, DYNC1H1, EBNA1BP2, EBP, ECPAS, EFEMP1, EFEMP2, EFTUD2, EHD2, EHD4, EIF3D, EIF4A1, EIF4A3, EIF6, EMC3, EMG1, EMILIN1, EMILIN2, EML4, ENO3, EPHX1, EPRS1, ERAP1, ERH, ERLEC1, ERO1A, ERP44, ESD, ESYT2, ETFDH, EWSR1, EXOSC3, FAM120A, FASN, FBL, FBN1, FECH, FIP1L1, FKBP10, FKBP3, FKBP4, FLOT1, FLOT2, FTSJ3, FUBP3, FUS, FXR2, G6PD, GALE, GANAB, GAPDH, GART, GBA1, GBE1, GCLM, GCN1, GDF15, GET3, GFM1, GLG1, GLS, GLYR1, GNAI2, GNB1, GNL3, GPAM, GPC1, GPD2, GPX1, GRHPR, GSN, GSTM3, GSTP1, GTPBP4, H1-2, H1-3, H1-4, H2AX, H2BC21, H3-3A, H3-7, H3C15, H4C1, HAT1, HCFC1, HDAC2, HEATR1, HK1, HLA-A, HLA-B, HLA-C, HM13, HMGA1, HMGA2, HMGN1, HMGN2, HMGN4, HNRNPA2B1, HNRNPC, HNRNPH3, HNRNPK, HP1BP3, HSD17B10, HSD17B4, HSPB1, HSPG2, HTRA1, ICAM1, IDH2, IDH3A, IDH3B, IDH3G, IGF2BP1, IGF2R, IGFBP7, IK, ILF2, ILF3, ILK, IPO4, ITGA5, ITGAV, ITGB1, ITM2B, IVD, JUP, KDSR, KHDRBS1, KIF11, KIF20A, KIF5B, KIFC1, LACTB, LAMA1, LAMA4, LAMA5, LAMB1, LAMC1, LAMTOR1, LARS1, LBR, LDHB, LETM1, LGALS1, LGALS3, LGALS3BP, LIMA1, LMAN1, LMAN2, LMNA, LMNB1, LMNB2, LONP1, LOX, LOXL2, LPCAT1, LRP1, LRPPRC, LSP1, LTBP1, MACROH2A2, MAGOHB, MAGT1, MAOB, MAP4, MAT2A, MBNL1, MBOAT7, MBP, MCM2, MCM3, MCM4, MCM5, MCM6, MCM7, MCU, MDH1, MDH2, ME2, METAP2, MFAP1, MFAP2, MFGE8, MFN2, MGST1, MGST2, MGST3, MKI67, MLEC, MMP14, MOGS, MOV10, MPDU1, MPHOSPH10, MRPS22, MRPS34, MRTO4, MT-CO2, MTA2, MTCH1, MTCH2, MTDH, MTREX, MYBBP1A, MYH10, MYH14, MYL6, NADK2, NAMPT, NARS1, NAT10, NCEH1, NCLN, NDUFA10, NDUFB10, NDUFB6, NDUFB8, NDUFB9, NDUFS3, NDUFS6, NDUFS7, NDUFV1, NES, NFS1, NIBAN2, NID1, NID2, NIPSNAP2, NME3, NNMT, NOC2L, NOC3L, NOL11, NOL6, NOLC1, NONO, NOP16, NOP2, NOP56, NOP58, NPM1, NPM3, NPR3, NRAS, NSDHL, NSF, NSFL1C, NSUN2, NT5DC2, NUCKS1, NUMA1, NUP107, NUP160, NUP205, NUP210, NUP35, NUP88, NUP98, NXF1, OGDH, OPA1, OTUB1, OXCT1, P3H1, P4HA2, PABPN1, PAPSS2, PARK7, PARP1, PBXIP1, PCBP2, PCK2, PCMT1, PCOLCE, PCYOX1L, PDCD11, PDCD6IP, PDGFC, PDHA1, PDHB, PDIA3, PDP1, PDPR, PDXK, PEBP1, PECR, PES1, PFKL, PFKM, PFKP, PFN1, PGRMC1, PGRMC2, PI4K2A, PICALM, PIN1, PLAA, PLAUR, PLOD1, PLOD2, PLRG1, PLS3, PML, PNN, POFUT1, POLDIP3, POLR2A, POLR2B, POSTN, PPA1, PPA2, PPIA, PPIL1, PPP1CC, PPP2R1A, PRKAA1, PRKACA, PRKDC, PRPF19, PRPF3, PRPF31, PRPF38A, PRPF40A, PRPF6, PRPF8, PRPS1, PRPSAP1, PSMC1, PSMC2, PSMC6, PSMD2, PSMD3, PSMD4, PSMD6, PSMD8, PTBP1, PTMA, PTPN1, PTRH2, PTTG1IP, PTX3, PUF60, PUM3, PURA, PYCR1, QKI, QSOX1, RAB10, RAB14, RAB18, RAB1B, RAB27A, RAB27B, RAB2A, RAB5A, RAB5C, RAB7A, RAB8A, RAB8B, RAC2, RALY, RANBP2, RANGAP1, RBBP4, RBM14, RBM15, RBM25, RBM8A, RBX1, RCC1, RCC2, RDH11, RFTN1, RHEB, RHOA, RHOG, RHOT2, RIF1, RO60, ROMO1, RPF2, RPL23A, RPL36, RPL38, RPL7L1, RPN1, RPS23, RPS28, RPS5, RRAS, RRBP1, RRM1, RRP1, RRP12, RRP15, RRP1B, RRP9, RSL1D1, RTN3, S100A10, S100A11, S100A6, SACM1L, SAFB, SAMHD1, SAP18, SARNP, SCAMP2, SCRN1, SDF4, SDHA, SDHB, SEC11A, SEC23A, SEC24A, SEC24B, SERBP1, SERPINE1, SERPINE2, SERPING1, SERPINH1, SF1, SF3A1, SF3A2, SF3A3, SF3B1, SF3B2, SF3B3, SF3B4, SF3B5, SFPQ, SFXN1, SFXN3, SH3GLB1, SLC16A1, SLC25A24, SLC25A5, SLC39A7, SLFN5, SMARCA1, SMARCA4, SMARCA5, SMARCB1, SMARCC2, SMC1A, SMC2, SMC4, SMPD4, SMU1, SNRNP200, SNRNP70, SNRPA, SNRPA1, SNRPD1, SNRPD2, SNRPD3, SNRPF, SNW1, SNX2, SNX3, SNX6, SOAT1, SOD1, SON, SPATS2L, SPCS2, SPTAN1, SPTBN1, SQOR, SRPX, SRPX2, SRRM1, SRRM2, SRSF1, SRSF2, SRSF3, SRSF5, SRSF6, SRSF7, SRSF9, SSR4, STAT1, STAT3, STAU1, STMN1, STOML2, STT3A, STT3B, STXBP2, SUCLG1, SUPT16H, SURF4, SYNE2, SYNJ2BP, TACO1, TAF15, TAGLN2, TAP1, TAP2, TARS1, TBL3, TCOF1, TES, TFAM, TGFBI, TGM2, THBS1, THBS2, THOC2, THRAP3, TKFC, TM9SF4, TMCO1, TMED10, TMED2, TMED4, TMED7, TMED9, TMEM165, TMEM245, TMEM43, TMOD3, TMPO, TMSB10, TMSB4X, TMX1, TMX2, TNC, TNFAIP6, TNPO1, TOMM70, TOP1, TOP2B, TPM1, TPM3, TPM4, TPR, TRIP12, TUBA1B, TUBA1C, TUBA4A, TUBB, TUBB3, TUBB4A, TUBB4B, TUBB6, TXN, U2AF1, U2SURP, UBE2M, UBTF, UCHL1, UPF1, UPP1, UQCRC1, UQCRC2, UQCRH, USP39, USP7, UTP18, UTP6, VAC14, VCAN, VDAC2, VPS29, VPS35, WARS1, WDR3, WDR36, WDR43, WDR46, WDR5, WDR75, WDR82, XRN2, YARS1, YBX1, YLPM1, ZC3H18, ZFR, ZMYND8, ZNF207
